Paper: PMC11252010
Gene lists read by software from the paper's tables and supplementary files (Rummagene). Names were converted to human gene symbols, whatever the organism studied; row order is not kept.

Column: Table3.XLS-Supplementary_Table_albumina_gr-Unnamed_1
Genes (129): TACSTD2 DMTF1 OTUD5 RBM39 FNBP4 ATN1 GALR1 CORO7 ZNF630 SIRPB2 RNF138 CD209 TMSB4X PTK6 LGALS1 EPAS1 SLC7A2 RAC2 EPM2AIP1 LGALS4 KANK3 TMSB10 SLC17A1 FGF14 ARRB2 LY86 CHGA SS18L1 ZDHHC16 PSMB8 F3 CAVIN3 PPP1R1B SLC22A17 SEC31B MPP4 EGFR NISCH RBMS2 MGAM2 IL10RA ANKRD10 ZFP36L1 MCRIP1 TRPC1 NOTCH3 CD74 PNISR ABCC10 NFKBIZ SASH3 ACSF2 LSP1 OGT CTSW ITM2C MLLT6 PPM1M ADAMTS6 USHBP1 ZBED5 CIC PRPF39 ROPN1L RGS19 C11orf42 HLA-DRA GRK5 CEP85 MFNG BRD2 FBXL8 SPTLC3 CASC3 MSS51 EZH1 MYL3 TNNT1 SYNGAP1 HDAC6 P2RY11 TOX2 CEP104 AIF1 MBD6 CD4 RPL34 ARHGEF10L TRIM47 PVRIG ACRBP PKMYT1 DRC7 ARID5A CCL5 FMO1 RPP21 PYGM DYRK4 ARRB1 BAD GIGYF1 RPS6KA2 EFR3B FBXO10 KDM6B PTPN6 SCG5 CABYR PPP1R12B NABP1 ZBTB32 HSPG2 MBD1 PTPRCAP ATG2A CLK1 CCDC9 SLC43A1 MEF2D NRCAM MAP3K6 MINK1 NEB GPSM3 RPAP1 ARHGDIB IL16 SP2

Column: Table3.XLS-Supplementary_Table_albumina_gr-Unnamed_3
Genes (94): ACSF2 LGALS4 OGT GIGYF1 OTUD5 PKMYT1 CORO1A EPAS1 AIF1 ZNF862 DMTF1 SUPT20H HACD1 TSPO2 NOTCH3 PLXNB1 TRPC1 RPL3L GALR1 ING5 PRPF39 LY86 MINK1 CCL5 CD3E CASC3 PPP1R12B RPAP1 C11orf42 SP2 PXT1 IL10RA ROPN1L SRRT MCRIP1 ITM2C PNISR PTK6 PTPN6 RGS19 EFR3B ANKRD10 CTSW TNFSF14 LTC4S MEF2D SORCS2 LYPD2 KLRB1 EGFR ENDOV HDAC6 CEP104 RAC2 SLC43A1 NFKBIZ LSP1 TNNT1 NHSL3 PPP1R1B CEP85 MYH7B PDXP ZFP36L1 ARHGDIB BAD ATG2A EPM2AIP1 TRNP1 NEB LGALS1 NABP1 USHBP1 KANK3 MLLT6 CIC PVRIG F3 ANKRD11 ZBED5 FNBP4 DOCK6 FAM163A FJX1 SS18L1 RPL34 PKNOX1 ARMH1 TOX2 ARRB2 RPP21 KDM6B ZNF473 TMEM60

Column: Table7.XLS-Plan1-Unnamed_1
Genes (183): PPP6C DNM2 ELAC2 ATP6V1B2 SIRT6 POGLUT2 GDE1 PSMD5 COPS4 PPIL2 SLC11A1 ANXA7 TXNL1 EIF2B5 POLR3F CSTF1 MCM7 TMEM126B ANXA11 BRIX1 GPR180 SLC37A3 EAPP TRNT1 DNAAF10 YIPF5 SARNP PITPNA LAPTM4A SMAP2 GEMIN6 UTP11 SUV39H2 SDCBP PTCD1 PTCD3 GNG4 MBD4 SEPTIN2 GOSR2 MRPL47 NEK6 EXOSC3 HTRA2 CNOT11 CWC15 RPA1 MTA2 MRPS31 LTA4H GRIK4 OTUB1 RHOT1 MEMO1 ROBO3 PSMD6 TIAM2 HSPA14 SETD3 GTPBP10 OXA1L MED6 ETFRF1 DCUN1D5 TMCO1 LSM8 DEGS1 TYW5 ARF4 UBE2V2 HPSE ALG2 NDUFS2 CUL4A ATP6V1D ATF6B MCRS1 DNAJC2 GHITM DIMT1 NALCN TEFM UFSP2 IK ICAM1 STX2 PPP2CA RXYLT1 FASTKD2 NONO AEN PCMT1 ASTE1 CHMP4B NOL10 AK7 IDNK PHB2 KAT5 CHPF2 RSU1 PARS2 MRPL48 DDX47 RPP40 METTL17 EIF4H SH3BP5L QARS1 NSUN3 MAGED1 BLOC1S2 ANXA2 UNC80 PITHD1 IDH3A MRPS10 SMAP1 HMGN4 FBXO8 MRPS22 SLC25A17 CAMLG UBA3 MSR1 QRSL1 EIF4E2 UBLCP1 CASP6 CIB2 ACTG1 MRPL15 CDC42 NOAZFP NPM1 RILPL1 FUS GPN1 NT5DC2 UTP6 SPPL2B MKRN1 PLPPR4 UCHL5 SDAD1 EIF2D PSMD10 GEMIN2 CCR1 NOL7 ATG16L1 C12orf43 OSGEP EIF3M ERAL1 B3GLCT NIBAN3 SNX1 TCEA1 HAT1 CA12 DCTN6 ADPGK MRPS27 WTAP WDR89 PDHB RAB2A PLPP6 TRPC4AP RAB12 MRPL22 GLA MTX2 POMK MSTO1 GORASP2 ZFAND6 PSEN2 KIAA0930 PARP16 C5orf63 UBE2Q1

Column: Table7.XLS-Plan1-Unnamed_3
Genes (201): TMEM126B ANXA7 HNRNPDL SARAF MTX2 PSMD5 MKRN1 CHMP4B MTA2 POLR3F DDX47 BTF3L4 ROBO3 PTCD1 UBXN8 HSPA14 NT5DC2 SMAP2 GHITM DIMT1 TM2D2 SNX1 GEMIN2 SIRAL1 CHPF2 MRPL47 MIS12 GORASP2 MSTO1 PSMD10 DNM2 TEFM GTPBP10 PPP6C LAPTM4A LSM8 TCEA1 METTL17 GET1 HTRA2 EAPP DCUN1D5 MCM7 APH1A ERAL1 P2RX4 ARF4 ALG2 EIF4H LYRM9 PITPNA B3GLCT TRNT1 UCHL5 NSUN3 EXOSC3 UBE2V2 ELAC2 GOSR2 EIF3M SH3BP5L UFSP2 SEPTIN2 CASP6 MAGED1 MRPL3 UNC80 NIBAN3 UTP11 CS DNAJC2 RXYLT1 MRPL15 POGLUT2 IDH3A PCMT1 PITHD1 DEGS1 GPN1 SMAP1 HAT1 PSEN2 EIF2B5 SLC11A1 PARP16 WTAP MED6 TMEM161A TYW5 UNC50 OTUB1 NALCN MRPS27 EIF4E2 PDHB SEC11A ICAM1 PTCD3 CIRSR ATF6B GPR180 FASTKD2 SLC37A3 WDR89 MRPL50 TXNL1 TAF9 C12orf43 IDNK SPPL2B MBD4 MFF TTC7A CA12 STX2 ATP6V1B2 NUP35 SETD3 KAT5 NOAZFP ETFRF1 PLPPR4 RPP40 SUV39H2 CDC42 ACTG1 IK PHB2 TIAM2 TRPC4AP PLPP6 NPM1 NOL10 BLOC1S2 MRPS31 UTP6 CWC15 OSGEP HPSE NEK6 RSU1 CUL4A FUS PAIP2 MRPL48 UBE2E1 ANXA11 RAB12 YIPF5 RIC3 PSMD6 RHOT1 POMK NDUFS2 MRPS22 C5orf63 LTA4H GNG4 CCR1 CDC23 TMEM69 EIF2D NOL7 CIB2 QRSL1 RAB2A MRPL22 OXA1L GLA BRIX1 RPA1 CCDC106 ATP6V1D CAMLG DRAM2 MRPS10 FBXO8 ZFAND6 DNAAF10 PARS2 UBLCP1 PPP2CA CSTF1 GEMIN6 KBTBD13 CNOT11 TMCO1 MRPL49 QARS1 HMGN4 UBA3 DCTN6 PPIL2 ATG16L1 ADPGK NAPG MSR1 GRIK4 AK7 GDE1 NONO
